Paper: PMC6390326
Gene lists read by software from the paper's tables and supplementary files (Rummagene). Names were converted to human gene symbols, whatever the organism studied; row order is not kept.

Column: 13045_2019_708_MOESM1_ESM.docx-1-Antibodies
Caption: Detailed materials and methods are provided in supplemental experimental procedures (Additional file **1**)  Supplemental experimental procedures. (DOCX 34 kb)
Genes (5): NOTCH2 IL4 CD163 GATA3 GAPDH
